Paper: PMC4729244
Gene lists read by software from the paper's tables and supplementary files (Rummagene). Names were converted to human gene symbols, whatever the organism studied; row order is not kept.

Column: ECE3-6-620.nxml--Grassland
Caption: The experiment had six incubation temperatures (5, **1**)  The N:C ratios of substrates added to grassland and forest soilsAbr.F0F1F2F3F4F5F6F7
Genes (6): BAG6 C6orf47 CLIC1 GPANK1 MSH5 PRB3

Column: ECE3-6-620.nxml--Unnamed_5
Caption: The experiment had six incubation temperatures (5, **1**)  The N:C ratios of substrates added to grassland and forest soilsAbr.F0F1F2F3F4F5F6F7
Genes (5): ATP5PF F2 F3 F5 F7
